Source: Rummagene, which extracts columns of genes from supplementary tables. Genes are given as human symbols even where the study used another organism, and not in the table's order.

Genes (10): CXCL9 FRS2 INHBB LGALS1 MBD5 MS4A6A NNMT PAH POLM ZGPAT
Column: fphar-15-1425794.nxml-TABLE_6-1

Genes (8): ATF3 BCL11A BCL2 CD3D DNASE1L3 FLRT3 OGDHL RPS5
Column: fphar-15-1425794.nxml-TABLE_6-2

Genes (9): ADM ATP6V1B1 GALNT3 H2BC9 ICAM3 IDO1 PLIN2 RPS6KB1 SPON1
Column: fphar-15-1425794.nxml-TABLE_6-4

Genes (9): ACAT2 AKAP17A EGR3 FOXD1 MTUS1 RHCG SPARC SPDEF TPST2
Column: fphar-15-1425794.nxml-TABLE_6-5

Genes (10): CYTH2 GNL3L H3C4 ITGA8 NMU PHLDA2 QPCT TGFB1I1 TPM2 WSCD1
Column: fphar-15-1425794.nxml-TABLE_6-6

Genes (9): CRABP2 CUX2 FSCN1 GABBR1 HBD MICB NXT1 PACSIN2 STON1
Column: fphar-15-1425794.nxml-TABLE_6-7

Paper: PMC11586192
